Source: Rummagene, which extracts columns of genes from supplementary tables. Genes are given as human symbols even where the study used another organism, and not in the table's order.

Genes (123): DNAJC5, NEU1, HNRNPA2B1, PRKN, ITM2B, ALS2, SLC30A10, WDR45, PSEN1, ERBB4, AKT1, PFN1, FIG4, SNCB, DNAJC6, MARK2, TUBA4A, PRKRA, CHMP2B, MARK4, FTL, ELAVL1, BIN1, ADAM10, GBA1, FBXO7, CST3, APP, DNAJC13, GIGYF2, SORL1, DNMT1, MS4A4E, MS4A4A, THAP1, NEFH, CLU, SCP2, PRNP, TFG, UBE3A, MS4A6E, SOD1, UBQLN2, CSF1R, CR1, CFL1, COASY, ATM, TOR1A, VPS13C, SIGMAR1, CTSD, PLA2G6, CHCHD2, DNAL4, EIF4G1, CD33, SLC6A3, SNCA, APTX, PINK1, TAF1, EPHA1, ATP1A3, MAPT, SPR, OPTN, TMEM230, PTK2B, RAD51, MS4A6A, PSEN2, CD2AP, APOE, HNRNPA1, VAPB, ADORA1, BACE1, PRPH, SPG11, ATP13A2, FA2H, ATXN2, UCHL1, DCTN1, LRRK2, ATP6AP2, TPP1, PARK7, TARDBP, ABCA7, DCC, TREM2, TBK1, VCP, PANK2, EPHA4, CASS4, SQSTM1, DCAF17, GRN, NOTCH3, CP, TBP, ANG, TH, PSAP, CELF1, TYROBP, SETX, POLG, CHCHD10, ABI3, TOMM40, HTRA2, PICALM, FUS, VPS35, SYNJ1, GCH1, MATR3, UNC13A
Column: 10072_2022_6168_MOESM1_ESM.docx-0-Gene_symbol
Caption: next-generation sequencing (NGS) panel sequencing was performed. Altogether, 127 genes were selected for investigation (**Supplementary Table**)  Supplementary file1 (DOCX 26.0 KB)

Genes (5): PSAP, PARK7, LRRK2, PRKN, SPG11
Column: 10072_2022_Article_6168.nxml--Gene
Caption: In two cases (P35 and P50), coexisting rare heterozygous alterations were observed (Table **6**)  Coexisting rare heterozygous alterationsP50PARK7P35LRRK2SPG11

Paper: PMC9385840
